Paper: PMC7140706
Source: Rummagene, which extracts columns of genes from supplementary tables. Genes are given as human symbols even where the study used another organism, and not in the table's order.

Column: cells-09-00739.nxml--Specific_Marker
Caption: final extension at 72 °C for 10 min. The primers used are listed in **Table 5**  The primers used in qPCRβ-actinfibronectinSOX2nestinMAP2GFAPMBP
Genes (8): MAP2 SOX2 MBP GFAP SOX1 PAX6 DCX NES
